Source: Rummagene, which extracts columns of genes from supplementary tables. Genes are given as human symbols even where the study used another organism, and not in the table's order.

Genes (49): AFF2, ARFGEF2, ASXL3, ACSL4, ASAH1, AHDC1, ALDH18A1, ASH1L, ASPM, ASXL1, ANK2, ADA, ARHGEF9, AHI1, ALG3, AP4E1, AP4M1, AP4S1, ASPA, ALG13, ALDH7A1, ARID1B, ALG1, ACY1, AMT, ARX, ADAT3, ANKRD11, ALG12, AP1S2, ARIH1, ALDOB, ALG6, ADNP, ANK3, COQ8A, ASS1, ACTB, ASL, ARID1A, AGA, ALDH3A2, ARSA, ACAT1, ALDH5A1, ATIC, ADSL, ACAN, AP4B1
Column: 13229_2019_286_MOESM1_ESM.xlsx-Feuil1-List_of_520_genes_in_the_intellectual_disability_panel
Caption: Five hundred and twenty genes associated with ID/cognitive impairment (Additional file **1**)  List of 520 genes in the intellectual disability panel. (XLSX 17 kb)

Genes (50): BCKDHA, BCKDHB, CPAP, ATP7B, BRAF, BRWD3, CC2D1A, CDK5RAP2, ATP6AP2, C12orf57, CIC, CDK13, CACNA1F, BCL11A, CHD7, CACNA1C, BTD, CAMTA1, CBS, CHD2, CA8, CHD4, CDKL5, BMP3, CHAMP1, CHD8, CHRNA7, CDH10, CHRNB2, CACNA1D, CDK6, CCDC22, BTF3, ATP7A, CACNG2, BCOR, CEP152, BRPF1, ATRX, BCKDK, CHRNA2, CASR, BRWD1, AUTS2, CHRNA4, BRD3, ATR, CASK, CDH9, CHD5
Column: 13229_2019_286_MOESM1_ESM.xlsx-Feuil1-Unnamed_1
Caption: Five hundred and twenty genes associated with ID/cognitive impairment (Additional file **1**)  List of 520 genes in the intellectual disability panel. (XLSX 17 kb)

Genes (48): DPAGT1, DLG1, CYFIP1, DEPDC5, DCX, CLCN4, CRBN, DBT, CYP2U1, CNOT3, CSDE1, CPA6, CTCF, CNKSR2, CLN5, D2HGDH, CLTC, CPS1, DNM3, CNTNAP2, DNMT3A, CUX2, DKC1, CLN3, DDX3X, DISC1, CREBBP, CLN6, DNMT3B, CERT1, CSTB, DHCR7, CUL3, DPM1, DLG3, CYP27A1, CUL4B, DNM1, CSNK2A1, CTSF, CNTN4, CLIC2, CYP11A1, DDHD2, CTNNB1, DEAF1, CLN8, CLCN2
Column: 13229_2019_286_MOESM1_ESM.xlsx-Feuil1-Unnamed_2
Caption: Five hundred and twenty genes associated with ID/cognitive impairment (Additional file **1**)  List of 520 genes in the intellectual disability panel. (XLSX 17 kb)

Genes (50): GK, ERLIN2, FOXP1, DPP6, EPM2A, GALT, GABRA1, EPB41L1, GABBR2, GABRG2, GABRB3, FTSJ1, DPYD, FLNA, EHMT1, EEF1A2, GCSH, GATM, GATAD2B, DSCAM, EBF3, FRMPD4, DYNC1H1, GBA1, GFPT2, EIF2S3, FMR1, GABRD, GNB1, FUCA1, FOXP2, EFTUD2, EIF4E, GCDH, GNAO1, GDI1, GLUD1, FOXG1, EN2, GLDC, FOLR1, GABRB2, GAMT, GCH1, DYRK1A, GAP43, EP300, GNAI1, FGD1, ELP2
Column: 13229_2019_286_MOESM1_ESM.xlsx-Feuil1-Unnamed_3
Caption: Five hundred and twenty genes associated with ID/cognitive impairment (Additional file **1**)  List of 520 genes in the intellectual disability panel. (XLSX 17 kb)

Genes (49): HIVEP2, GRIN2B, ITPR1, KANSL2, KCNC1, GRIP1, HDAC8, IDS, GRIN2A, HUWE1, HCCS, IGF1, HCN2, KAT6A, KCNH1, KANSL1, HSD17B10, HEXA, HNRNPU, GRIN1, IDUA, KAT6B, KCNB1, HDAC4, GOSR2, GRID2, HRAS, GRIA3, GPC3, GTF2I, GUSB, HCN1, GRIK2, HGSNAT, HERC1, KCNK9, IGF1R, KCNJ10, KATNAL2, IL1RAPL1, IQSEC2, IKBKG, KCNA1, HPRT1, HEPACAM, HOXA1, HCFC1, GPRASP1, IVD
Column: 13229_2019_286_MOESM1_ESM.xlsx-Feuil1-Unnamed_4
Caption: Five hundred and twenty genes associated with ID/cognitive impairment (Additional file **1**)  List of 520 genes in the intellectual disability panel. (XLSX 17 kb)

Genes (49): MMACHC, MFSD8, LAMP2, MSL3, LRRC43, KIF1A, KLF8, MAST1, KDM6A, MAGI2, MED17, KCNT1, KMT2C, MET, LIMK1, NEXMIF, MMUT, LAMC3, MAN2B1, MBTPS2, L1CAM, MBD5, MAN1B1, LRP2, MACROD2, KDM5B, MCPH1, MANBA, MAGEL2, KCNQ2, MTR, MTHFR, MED12, KCNMA1, MECP2, LAS1L, MED23, KDM5C, KCTD13, MEF2C, MID1, KMT2D, MAOA, MED13L, MYCN, KCTD7, KCNQ3, KLHL15, LGI1
Column: 13229_2019_286_MOESM1_ESM.xlsx-Feuil1-Unnamed_5
Caption: Five hundred and twenty genes associated with ID/cognitive impairment (Additional file **1**)  List of 520 genes in the intellectual disability panel. (XLSX 17 kb)

Genes (50): PEX1, PACS1, PEX6, PHF8, NTNG1, NHLRC1, NRXN2, NAGLU, NHS, NSUN2, PHF21A, PCDH8, MYT1L, NALCN, OCRL, NPC1, NDUFA1, PDHA1, NSDHL, PGAP2, PAK3, PAX5, NEDD4L, PAH, PHF6, PDHX, OXTR, NFIX, OFD1, NAA10, NECAP1, NF1, NIPBL, NPC2, NLGN4X, PGAP3, NDE1, NGFR, PEX12, NLGN3, NDST1, PCGF2, PEX7, PCDH19, OTC, NRXN1, NSD1, PCCB, PCCA, OPHN1
Column: 13229_2019_286_MOESM1_ESM.xlsx-Feuil1-Unnamed_6
Caption: Five hundred and twenty genes associated with ID/cognitive impairment (Additional file **1**)  List of 520 genes in the intellectual disability panel. (XLSX 17 kb)

Genes (47): PHGDH, PIGA, PLP1, POU1F1, RAI1, PTEN, PIGV, PTS, PHIP, PRPS1, PRSS12, PNKP, RNF135, RAB39B, RORB, PPP2R1A, PQBP1, PRRT2, PUF60, PORCN, RLIM, RBM10, RORA, PIGN, PSAP, PTPN11, PPP2R5D, SATB2, PMM2, PRICKLE1, QRICH1, PPM1D, POGZ, SCARB2, PURA, PIGO, RPS6KA3, RELN, PPT1, PRKRA, PTCHD1, PLCB1, RPL10, POLG, POMGNT1, PNPO, PRODH
Column: 13229_2019_286_MOESM1_ESM.xlsx-Feuil1-Unnamed_7
Caption: Five hundred and twenty genes associated with ID/cognitive impairment (Additional file **1**)  List of 520 genes in the intellectual disability panel. (XLSX 17 kb)

Genes (50): SLC25A15, SETD5, SOBP, SRD5A3, SHANK3, ST3GAL3, SLC46A1, SLC1A1, SLC13A5, SLC35C1, SETBP1, SOX7, SLC9A6, SMARCB1, SLC6A1, SETD1A, SMARCA2, SMAD4, SMC3, SLC25A22, SLC35A2, SMARCA4, SHANK1, SLC17A5, SLC6A4, SEMA5A, SLC25A13, SLC16A2, SHANK2, SCN8A, SRCAP, SCN2A, SMC1A, SCN1B, SLC1A4, SOX5, SETD2, ST3GAL5, SLC2A1, SET, SMS, SLC35A3, SKI, SPTAN1, SOX3, SMARCE1, SGSH, SCN1A, SOX11, SLC6A8
Column: 13229_2019_286_MOESM1_ESM.xlsx-Feuil1-Unnamed_8
Caption: Five hundred and twenty genes associated with ID/cognitive impairment (Additional file **1**)  List of 520 genes in the intellectual disability panel. (XLSX 17 kb)

Genes (48): TIMM8A, TAB2, TSC2, TSPAN7, TRAPPC9, STX1A, STX1B, USP27X, SYNJ1, SYP, UBR1, STXBP1, STIL, STAMBP, VCP, SZT2, SYNGAP1, UBE3A, USP9X, TBC1D24, UBE3B, SYN1, STAG1, TBCK, TUBA1A, TECR, TUSC3, KMT5B, TNK2, UBE2A, THOC6, TMLHE, TRIO, UPB1, TRIP12, TUBB2B, TBR1, TRPC5, TCF4, TAF1, UPF3B, TCF20, UNC13B, TPP1, TBL1XR1, TBX1, TSC1, TAOK2
Column: 13229_2019_286_MOESM1_ESM.xlsx-Feuil1-Unnamed_9
Caption: Five hundred and twenty genes associated with ID/cognitive impairment (Additional file **1**)  List of 520 genes in the intellectual disability panel. (XLSX 17 kb)

Genes (19): NSD2, ZBTB18, ZBTB20, ZC3H14, ZNF292, WAC, VLDLR, WWOX, ZEB2, ZC4H2, WDR45, VPS13B, ZFHX4, ZMYND11, WDR62, ZDHHC9, WNK3, ZNF711, YWHAE
Column: 13229_2019_286_MOESM1_ESM.xlsx-Feuil1-Unnamed_10
Caption: Five hundred and twenty genes associated with ID/cognitive impairment (Additional file **1**)  List of 520 genes in the intellectual disability panel. (XLSX 17 kb)

Paper: PMC6805429
